Gene lists read by software from the paper's tables and supplementary files (Rummagene). Names were converted to human gene symbols, whatever the organism studied; row order is not kept.

Genes (50): ANKK1, ARAF, BRAF, ERBIN, ILK, KSR1, KSR2, LIMK1, LIMK2, LRCH1, LRCH2, LRCH3, LRCH4, LRRC1, LRRC10, LRRC10B, LRRC18, LRRC2, LRRC7, LRRC8A, LRRC8B, LRRC8C, LRRC8D, LRRC8E, LRRD1, LRRIQ4, MAP3K10, MAP3K11, MAP3K13, MAP3K20, MAP3K21, MAP3K9, MFHAS1, MLKL, MOS, NRBP1, NRBP2, PHLPP1, PHLPP2, PIDD1, RAF1, SCRIB, SHOC2, TESK1, TESK2, TNNI3K, WNK1, WNK2, WNK3, WNK4
Column: DataSheet1.docx-0-Table_1_The_overall_sequence_information_of_paralogues_of_human_RIPK1_7_in_Ensembl_genome_database; fgene-13-796291.nxml--Gene
Caption: Click here for additional data file

Paper: PMC9573974
